Paper: PMC4437458 (part 2 of 2)
Gene lists read by software from the paper's tables and supplementary files (Rummagene). Names were converted to human gene symbols, whatever the organism studied; row order is not kept.

Column: 12864_2015_1580_MOESM5_ESM.xlsx-TC55vsTC63-Symbol
Genes (243): ACADS, ACLY, ACTA1, ACTA2, ACTC1, ADAM19, ADH5, AFDN, AHDC1, AIMP2, AKT1, ANGPTL2, ANKIB1, ANXA2, APLP2, APP, ARHGAP6, ARID2, ARID3A, ARPC1A, ARPC2, ARPP21, ASNS, ATF6B, ATP5MC1, AUTS2, BAG3, BCKDK, BGLAP, BICC1, BUD13, CACNA2D1, CALR, CAPZB, CCN2, CCT2, CD151, CDK2AP1, CDKAL1, CENPF, CGAS, CHD7, CNBP, COL21A1, COL5A2, COL5A3, COL6A3, COPB1, COX6A1, CST3, CTSK, CTSL, CUL4A, DAD1, DCHS1, DLL1, DNMT3A, DOK4, DTX4, DYRK1B, EBP, EDF1, EDNRA, EGF, EIF1AY, EIF3E, EIF4A1, EIF4A2, EIF4ENIF1, EMC4, EMILIN1, EPHB3, EPRS1, ERN1, ERP29, EXOC2, FASN, FBXL5, FBXO5, FBXW4, FLNA, FLOT1, FOLH1, FTH1, GALNT18, GALNT2, GALNT7, GAPDH, GDI2, GGTA1, GJA4, GLRX3, GNAS, GPC4, GPD1, GPR37, GPX3, HAPLN1, HIGD2A, HMGB1, HP1BP3, HSPE1, HTRA3, IREB2, ITM2C, ITPKC, JAK1, KCNAB1, KIF13B, KIF24, KLF13, KPNA2, LAMP1, LMAN2, LMCD1, LMO4, LRIG3, LRRC42, M6PR, MAN2A2, MAP1B, MAP2K1, MBD4, MEA1, MGLL, MGP, MID1, MMACHC, MMP2, MRC2, MRPL17, MRPS11, MRPS31, MTOR, MTREX, MYBBP1A, MYBPH, MYL6, MYOZ1, NAXD, NCKAP5L, NEURL1, NHERF2, NOL9, NR1D2, NR2F6, NUCB1, NUDT2, NUP133, OSTN, P4HA1, PABPC1, PAIP1, PARP2, PDIA3, PDIA6, PECAM1, PFN1, PGRMC1, PIGU, PLAC9, PLAU, PLEKHO1, PMPCB, PNPLA6, POPDC2, PPFIBP1, PPP1R12A, PPP1R3C, PPP5C, PRCC, PREB, PRKAA2, PSEN2, PSMB7, PSMC1, PTK7, PUS1, R3HDM2, RACK1, RAN, RBM4, RGMA, RNF123, RNF38, RPL14, RPL26L1, RPL29, RPL32, RPLP1, RPS10, RPS16, RPS4X, RPS6KB2, RPUSD3, RWDD1, SCP2, SCYL1, SDHB, SEC61A1, SF3B1, SLC16A1, SLC35F3, SLC8A3, SMARCA5, SMO, SOD1, SON, SPARC, SPINK4, SPP1, SREBF1, SREBF2, SRF, SSRP1, STIM1, STMN2, SUCLA2, SYNCRIP, TAF1B, TBC1D10B, TEK, TESK1, TGFB3, TIMM23, TIMP2, TMSB10, TNFAIP6, TNMD, TNNI2, TRA2B, TRAF2, TRPC4AP, VASH1, VAT1, VDAC2, VRK2, WEE1, WHR1, ZFYVE26, ZNF134, ZNF180, ZNF385D

Column: 12864_2015_1580_MOESM5_ESM.xlsx-TC63vsTC70-Symbol
Genes (166): ACTA1, ACTA2, ACTC1, ACTR1A, ADAM19, ADCY6, ADH5, AFDN, AGPAT2, AHDC1, AKR1B1, AKT1, ANGPTL6, ANXA1, APP, AQP1, ARF4, ARPC1A, ARPC2, ARPP21, ART3, ATG2A, ATP5MC1, BAG3, BCKDK, BCLAF1, CACNG1, CAPN1, CAPZB, CCDC47, CCN2, CCT2, CD36, CDK2AP1, CILP2, CLN3, CMYA5, CNBP, COL5A3, COL6A3, COPS3, COX6A1, CSNK2B, CST3, CYB5A, DAD1, DLK1, DLL1, DNMT1, DYRK1B, EDNRA, EIF3E, EIF4A1, EIF4E2, EIF4ENIF1, ELMO2, ENG, EPRS1, ERH, ERP29, ETFB, FASN, FNBP1L, FOLH1, FOS, FRZB, FTH1, GALNT2, GALNT7, GAPDH, GDI2, GGTA1, GJA4, GLRX3, GNAS, GPX3, GRB2, HIGD2A, HP1BP3, HSPE1, HTRA3, IREB2, IVD, JAK1, KSR1, LAMP1, LARP4B, LMO4, LRIG3, MAN2A2, MAPK9, MDFI, MDH2, MDK, MMP14, MRC2, MRPL17, MSTN, MYOG, NDUFA8, NDUFB9, NEURL1, NR2F6, NTAN1, NUP133, OBSL1, P4HA1, PABPC1, PCED1A, PDIA3, PFN1, PHACTR4, PIGU, PKM, PLAU, PLEKHH3, PPFIBP1, PRPF8, PSMA6, PWWP3B, PYGM, R3HDM2, RAN, RBM4, RGMA, RHOB, RPL14, RPL29, RPL32, RPL35, RPS10, RPS13, RPS6KB2, RPSA, SCARA5, SCARB1, SELENOP, SF3B1, SGCA, SLC16A1, SLC16A3, SLC31A2, SMARCA5, SNRPC, SOD1, SPARC, SPP1, SREBF2, SRF, SRRM2, SUCLA2, TAB1, TNKS2, TNMD, TNNC2, TRA2A, TRAF2, TUBA1A, TXNIP, USP30, VDAC2, VEGFA, VLDLR, VPS26B, XAB2, ZC3H11A

Column: 12864_2015_1580_MOESM5_ESM.xlsx-TC70vsTC90-Symbol
Genes (58): ABCA9, ACADL, ACSL1, APOD, ARID3A, ARPC1B, ART3, ASNS, ATP1B1, ATP2A1, ATP5MC1, BHLHE41, C1QTNF3, CAPN6, CAV1, CDO1, CITED1, CMYA5, COL15A1, CRABP2, EGR1, EIF1AY, ENPEP, FDPS, FOS, GOT1, GPR37, JPT1, KCNAB1, KLF9, LMOD2, MBP, MYH1, MYH2, MYH6, MYOC, NNAT, OTC, PDK4, PEG10, PNMT, PPP1R3C, PTGS1, RAP1GDS1, RAPGEFL1, S100A7, SFRP2, SLC15A2, SLC2A4, SLC38A3, SLC6A13, SNAP91, SPP1, SQLE, TCAP, TNMD, VEGFA, XIRP1

Column: 12864_2015_1580_MOESM5_ESM.xlsx-TC90vsTC105-Symbol
Genes (358): ABCA8, ACADM, ACADS, ACO2, ACTA1, ACTA2, ACTC1, ACTR1A, ADAM19, ADAMTS15, ADAMTS7, ADAMTS9, ADCY6, ADGRL2, ADH5, ADI1, AGTR2, AHDC1, AKT1, AMZ2, ANGPTL1, ANK3, ANXA1, ANXA2, APOD, APP, ARAP3, ARF4, ARHGAP31, ARHGDIA, ARHGEF2, ARPC1A, ARPC1B, ARPC2, ARPP21, ATG2A, ATP13A1, ATP1A1, ATP1B1, ATP2B4, ATP5F1B, ATP5IF1, ATP5MC1, ATP5MC3, BAG3, BCKDK, BCL6, BOC, BTG1, C1QTNF3, CACNB1, CAPN1, CAPN6, CASD1, CAST, CAV2, CCT2, CD34, CDC25B, CDK2AP1, CDO1, CENPF, CHD3, CHST3, CIDEA, CILP2, CKMT2, CLCC1, CMYA5, CNBP, CNN2, CNN3, CNOT12, CNOT6, CNTROB, COL5A1, COL5A2, COL5A3, COL6A2, COL6A3, COPS3, COQ10A, COX6A1, CPT1B, CPXM1, CSNK2B, CST3, CYB5A, DAB2, DAD1, DBI, DCAF15, DLK1, DLL1, DRAM1, DST, DTNA, DYNLL1, DYRK1B, EDNRA, EEA1, EIF1AY, EIF3E, EIF4A1, EIF4E2, ELAVL1, ELMO2, ENG, EPB41L2, EPHB2, EPHB4, EPRS1, ERP29, ETFB, EZR, FAM193B, FAP, FASN, FAT1, FBN1, FCGRT, FCN2, FIBP, FKBP4, FLNC, FMO1, FN1, FNBP1L, FOS, FSCN1, FTH1, FUNDC2, FYN, GAB1, GALE, GALNT2, GALNT7, GANC, GAPDH, GDI2, GEM, GGTA1, GLRX3, GLS, GNAS, GOT2, GPX3, GUCY1B1, HABP2, HAPLN1, HDLBP, HNRNPA1, HNRNPM, HOGA1, HP1BP3, HSP90AB1, HSPE1, IFNGR2, IGFALS, IGFBP2, IGSF1, IREB2, ITGA5, ITIH4, ITM2C, IVD, JAK1, JMJD1C, KARS1, KIFAP3, KIRREL1, KLF13, KSR1, LAMB1, LAMP2, LIN37, LMBR1L, LMCD1, LMO4, LOXL1, LRIG3, MAN2A2, MAP1LC3A, MAPK9, MATN2, MB, MBIP, MCCC1, MDFI, MDH1, ME3, MEST, MGAT2, MGST3, MIF, MKRN1, MMP14, MMP15, MRC2, MSL1, MSTN, MTHFR, MTOR, MTRF1L, MYBPH, MYH1, MYH2, MYOG, NCALD, NCKAP5L, NCOR1, NDUFA6, NDUFA8, NDUFB9, NDUFS1, NEK2, NEURL1, NOL9, NR1H3, NR2F6, NREP, NTAN1, NUP133, OCA2, OXNAD1, P4HA1, PABPC1, PAF1, PAFAH1B1, PAICS, PCDH12, PCED1A, PCK2, PDCD4, PDIA3, PDK4, PDLIM3, PDLIM5, PEG10, PHACTR4, PHF3, PIGK, PIGU, PLAU, PLEKHH3, PLIN4, PNMT, PNPLA2, PPFIBP1, PPP1R12A, PRCC, PROS1, PRPF8, PSMA6, PWWP3B, PYGM, PYGO2, R3HDM2, RAN, RASSF2, RBP1, RGL1, RGMA, RHOB, RHOT2, RNF19B, RPL29, RPL32, RPL35, RPL7L1, RPS10, RPS6KB2, RPSA, RTN4, SCARA5, SCARB1, SCLY, SCN4A, SCPEP1, SDC2, SEC23A, SEC61A1, SEC63, SELENON, SELENOP, SEMA6A, SEMA6C, SERPINE2, SF3B1, SFRP2, SFRP4, SFT2D1, SGCA, SKP2, SLC15A2, SLC2A4, SLC31A2, SLC49A3, SLC6A12, SLMAP, SMARCA1, SMO, SNRPC, SNTA1, SOD1, SOX7, SP3, SPARC, SPATS2L, SPG21, SPP1, SREBF2, SRM, STAG2, STIMATE, STK26, STMN1, SUCLG1, SULT4A1, TAB1, TACC3, TGFB3, THBS3, THRA, THY1, TM6SF1, TMEM63B, TNFAIP6, TNFRSF12A, TNKS2, TNMD, TNNC2, TPM4, TRA2A, TRUB2, TSPAN9, TTYH2, TUBA1A, UBE2C, UNC45B, UNC5B, USP24, VARS1, VASH1, VAT1, VCAN, VEGFA, VLDLR, VPS26B, WDR48, XIRP2, XPO1, YARS1, YWHAB, YWHAQ, ZBTB1, ZC3H11A, ZYX

Column: 12864_2015_1580_MOESM5_ESM.xlsx-TC105vsTC0-Symbol
Genes (145): ABCA9, ABLIM1, ABRA, ACAP3, ACTA1, ACTA2, ACTC1, ADGRA2, AEBP1, ATP2A1, ATP2B4, ATP5MC1, BAG3, BCKDK, BGN, BMPER, BTC, C1QTNF3, CCDC80, CCL21, CCN2, CD74, CD93, CDHR4, CILP2, CKMT2, CLN3, CNBP, COL15A1, COL1A1, COL1A2, COL21A1, COL4A2, COPG2, COQ10A, CSNK1E, CSRP2, CUL7, CYCS, DBI, DCHS1, DHX15, DLGAP5, DPP4, DTX4, EFEMP2, ELK3, EMP3, ERH, ESRRA, FAP, FBN2, FBXO32, FGFR4, FGL2, FKBP9, FLNA, FN1, FRZB, FSCN1, FTH1, GAPDH, GASK1B, GNAI2, GOT1, GOT2, HBB, HIGD2A, HMGB2, HSPE1, IDH3A, IDH3B, IGFBP7, IGSF3, INPPL1, ITM2A, ITM2C, KAZALD1, KIF11, KIFC1, LDHA, MACF1, MAMDC4, MAP1LC3B, MATN2, MDH1, MDK, MEST, MMP14, MYH1, MYOC, MYOF, NCAPG, NCK2, NDUFA8, NDUFB9, NDUFC1, NDUFS1, NDUFS2, NFATC2, NREP, NUDT14, OBSL1, PAMR1, PARP1, PDK4, PECAM1, PEG10, PLK2, PLXND1, PNPLA2, PSMB3, PTGES2, PUM1, PYGM, RBM38, RPL29, RPSA, S100A16, S100A6, SCT, SDHB, SEMA3B, SERPINF1, SETD5, SFRP2, SFRP4, SLC6A13, SMO, SMPDL3A, SOD1, SOX18, SREBF1, SRRM2, SRSF5, STMN1, TANC1, TES, TFRC, THY1, TMSB10, TTYH2, TUBA1A, UCP2, UCP3

Column: 12864_2015_1580_MOESM5_ESM.xlsx-TC0vsTC1-Symbol
Genes (189): AARS1, ABCF3, ABHD4, ACTC1, ADSS1, ALDH6A1, AMPD1, ANGPTL4, ANXA2, APOD, ARHGAP12, ARPC1B, ATP1B1, ATP5MC1, BCKDK, BEX1, BRD4, BTC, C1QTNF3, C4BPA, CA3, CAB39, CABIN1, CABLES2, CALM1, CAMK2G, CCDC80, CCNI, CCNL1, CEBPZ, CFB, CHGB, CNN1, COL15A1, COL1A2, COPS3, CRYAB, CSRP2, CYCS, CYP51A1, DBI, DHCR24, DHRS7, DKC1, DLGAP5, DYRK1A, ECI2, EGF, EIF4A3, ENO3, ENPEP, EPHX1, ESRRA, FBP2, FBXO32, FBXO40, FDPS, FGF21, FN1, FOS, FSCN1, GABARAPL1, GADD45A, GADD45G, GLUL, GNL3, GNMT, GPD1, GPI, HIGD2A, HP, HSPA9, HSPE1, IDH3B, IGSF1, IGSF3, ILKAP, INPPL1, INSIG1, KCNT1, KIF11, KIF13B, KIF2C, KIFC1, KLF11, KLF15, LDHA, LMCD1, LMOD2, LRIG1, MAP1LC3A, MAP2K1, MB, MCM7, MDH1, MDK, ME3, MGMT, MMP11, MSMO1, MSTN, MTOR, MTX2, MYC, MYH1, MYH2, MYH4, MYH6, MYL1, N4BP1, NCAPG, NOL9, NOLC1, NOP58, NREP, NSMAF, NTMT1, OXNAD1, PA2G4, PCK2, PDCD4, PDK2, PDK4, PDLIM3, PEBP4, PEG10, PFKM, PGAM2, PGM1, PKM, PLA2G7, PLIN5, PLXND1, PNMT, PNPLA2, PPP1R3C, PSEN2, PSMB3, PSMC3, PSMD14, PUS1, PYGM, RPL23, RPS6KA3, RXRG, SARAF, SCD, SDC4, SELENBP1, SERF2, SERPINF1, SFRP4, SGTA, SH3KBP1, SIAH2, SLC25A6, SLC2A4, SLC8A3, SLMAP, SMPDL3A, SPSB2, SRM, STIM1, STIMATE, STMN1, TCAP, THOC2, THY1, TIMM23, TMED3, TMSB10, TNFRSF12A, TNNI1, TOMM20, TPM4, TRUB2, TUBA1A, TUBGCP3, UBE2C, USP53, VARS1, VASH1, VPS72, XIRP1, YARS1, ZBTB1, ZDHHC9, ZIC3, ZXDC

Column: 12864_2015_1580_MOESM5_ESM.xlsx-TC1vsTC3-Symbol
Genes (68): ACTA1, ACTA2, ACTC1, AMH, ANXA2, APOD, BST2, BTC, C1QTNF3, C1QTNF6, C3, CA3, CAPN6, CDO1, CNN1, CXCL10, CXCL2, CYP51A1, DBI, DHCR24, DHX58, DLGAP5, DSTN, EIF1AY, EMP3, FBN2, FDPS, GBP1, HMGB2, IFI44, IFIT1, IFIT2, IGF2, INSIG1, KAZALD1, KIF11, LGALS1, LMNB2, MCM7, MGMT, MSMO1, MSS51, MX1, MYBPH, NCAPG, NDUFB9, NEK3, NR4A2, OAS1, OAS2, RBP1, RPS3A, S100A11, SCD, SKP2, SMYD2, ST3GAL1, STMN1, TCAP, TIMP2, TMSB10, TNNI1, TRAF2, TSPAN9, TTYH2, UBD, UBE2C, USP18

Column: 12864_2015_1580_MOESM5_ESM.xlsx-TC3vsTC5-Symbol
Genes (106): ABCB7, ACTA1, ACTA2, ACTC1, ADCY2, AGPAT2, AKR1C4, ARID2, ARPC2, ARRDC2, ATP5MC1, B2M, BAG3, BCKDK, BST2, C1S, C4A, C4BPA, CAB39, CAST, CCDC80, CCN2, CEACAM16, CENPC, CLU, CNBP, COL1A1, COL1A2, COX6A1, CXCL10, DNAJC3, DYNLL1, EIF1AY, EIF2B5, EIF3E, EIF4EBP1, ESD, FAU, FBXL5, FBXO32, FBXO38, FLAD1, FMO1, FOS, FOXO1, FSCN1, FTH1, GABARAPL1, GDI2, GLRX3, GLUL, GPX2, GPX3, HSP90AB1, HSPE1, IMPA1, IPO5, IRF1, JAK1, LIPE, LMOD1, MAN2A2, MGP, MMGT1, MX1, MYBPH, MYH6, NAMPT, NEURL1, OAS1, PAIP1, PDE4A, PHYHD1, POPDC3, PRKG2, PSMA6, PSMC6, PSMD2, ROMO1, RORC, RPL29, RPL8, RPS10, RPS3A, RWDD1, SCP2, SELENOS, SLC2A4, SMPDL3A, SREBF1, SRP54, SRSF2, SRSF5, STAT5B, TNFRSF12A, TSR2, UBA52, UCP3, ULK1, USP18, VDAC2, VLDLR, WDR45, XAB2, XIRP1, ZDHHC9

Column: 12864_2015_1580_MOESM5_ESM.xlsx-YK30vsYK40-Symbol
Genes (290): A2M, ABCA1, ABLIM1, ACP4, ACTA1, ACTC1, ACTR2, ADCYAP1, AGA, ALCAM, AMPD1, APBB2, AQP1, ARPC1A, ASIC1, ASNS, ATCAY, ATP1A3, ATP5IF1, ATP6V1G1, B3GAT1, B4GALT6, BCL9, BNIP3L, BTBD1, BTBD3, C1QTNF3, CA3, CACNA2D1, CACNG1, CAPN6, CARTPT, CASP3, CAV3, CBLN2, CCN2, CD36, CD55, CDH11, CELF3, CEP70, CHAF1B, CHGA, CHGB, CIC, CILP2, CITED1, CKM, CKMT2, CLDN11, CLVS2, CNPY2, COL17A1, COL5A2, COMT, CPT1A, CRYAB, CTSK, CTSL, CXCL14, CYP51A1, DES, DESI2, DHCR24, DIRAS3, DLG3, DLK1, DOK4, DPP10, EDNRA, EEF2K, EFEMP1, EFNA4, EFNB3, EGR1, EIF4A3, ELMO2, ENO3, ENPP1, ENTPD4, EPHB3, FAT1, FAU, FGFR2, FGFR4, FITM1, FNBP1L, FOS, FOXP1, FOXP4, GAD1, GAD2, GJA1, GJA4, GOT2, GPX4, GRHL2, GRIFIN, HAPLN1, HBE1, HEATR5B, HECTD3, HOPX, HOXA13, HOXD13, HTRA3, IARS2, IBSP, ID2, IGF2, IGSF1, IGSF9, INA, ITGA7, ITGA8, ITGB5, ITM2B, JARID2, JPT1, KAT6B, KCNAB1, KCNC3, KCNIP1, KIF2C, KIF5C, KLF10, KLHDC8A, KLHL12, KRT18, KRT8, LDB3, LEF1, LGR4, LHX2, LMO4, LMOD2, LRAT, LRIG3, MAGI1, MAP1LC3A, MAP1S, MAP2, MAP2K1, MED27, MEGF9, MLH1, MSTN, MSX1, MT1A, MTOR, MTRR, MYBPC1, MYBPH, MYF6, MYH2, MYH6, MYH7, MYL1, MYL11, MYL6, MYLK, MYO18A, MYOM1, MYOZ1, NCALD, NEFL, NEK6, NLE1, NME2, NPPA, NPPB, NTRK1, NUDT2, OAZ3, OSTN, OTC, P2RY11, PACSIN3, PAMR1, PARP2, PBX3, PCDH17, PDHB, PDIA6, PECAM1, PEG10, PGAM2, PIK3IP1, PLAC9, PLAT, PLAU, PLCD1, PLCD4, PLIN2, PLK2, PNMA1, PNPLA2, POPDC3, PRPH, PSMB7, PTCH1, PTH, PTH1R, PTPN5, PTPRZ1, RAB3A, RGS2, ROR1, RPL8, RPLP1, RTN2, RUNDC3A, RUNX1T1, RXRG, S100A7, SALL1, SBK1, SCD5, SCG2, SCG3, SCG5, SELENOM, SELENOS, SEMA3F, SERF2, SERPINA1, SERTAD4, SEZ6L2, SF3B1, SFN, SFRP4, SGTA, SKIC8, SLC15A2, SLC22A3, SLC7A10, SMPX, SMTN, SOX9, SPTA1, SPTB, SQLE, SRP54, SRPX, STK16, STMN2, SULF2, SYBU, SYNPO2, TAC3, TCAP, TENT4A, TERF2IP, TFAP2A, TFAP2B, THBS3, TM6SF1, TMEFF2, TMEM106A, TMEM132C, TMEM151B, TMOD1, TMUB1, TNFAIP6, TNFRSF12A, TNFSF12, TNMD, TNNC1, TNNC2, TNNI2, TNNI3, TNNT1, TNXB, TPM1, TPM2, TRA2A, TRAM1, TRIM2, TRIM29, TTL, TUBA4A, TUBE1, UAP1, UCHL1, UCP2, UNC45B, VAT1L, WLS, XIRP2, YWHAQ

Column: 12864_2015_1580_MOESM5_ESM.xlsx-YK40vsYK55-Symbol
Genes (30): ACTA1, AEBP1, AGPAT2, CA3, CCN2, CD34, CILP2, CKM, COMP, COMT, CPS1, DLK1, EIF1AY, FGL2, GRIFIN, MGP, MOXD1, MYH2, MYOZ1, NRAP, NUDT14, OSTN, PLA2G7, PLP2, PRSS12, RBP1, SPOCK3, STMN2, TAC3, THBD

Column: 12864_2015_1580_MOESM5_ESM.xlsx-YK55vsYK63-Symbol
Genes (109): ACTA1, ACTA2, ACTC1, ADAM19, ADH5, AFDN, AIMP2, AKR1B1, AKT1, ARPC1A, ARPC2, ATF6B, ATP5MC1, BMP1, CAPZB, CCN2, CCT2, CDK2AP1, CHTOP, CLN3, CNBP, COX6A1, CSNK2B, CST3, CTSK, DAD1, DBI, DEAF1, DLK1, EBP, EDN3, EGF, EGR1, EMILIN1, ENG, EPRS1, ERP29, FABP4, FASN, FCGRT, FNBP1L, FOS, FTH1, GALNT2, GALNT7, GAPDH, GDI2, GLRX3, GNAS, GPX3, GRIFIN, HNRNPM, HOPX, IGFBP5, IREB2, ITM2C, JAK1, KIF24, KIF2C, LMO4, LRIG3, MAN2A2, MAP2K1, MID1, MIF, MRC2, MSTN, MYOG, NDUFB9, NUDT2, PABPC1, PARK7, PDIA3, PDIA6, PIGU, PLAC9, POPDC2, PREB, PWWP3B, R3HDM2, RAN, RBP4, RPL29, RPL32, RPL9, RPN1, RPS10, RPSA, SDCBP, SERF2, SF3B1, SGCA, SLC8A3, SMARCA5, SPARC, SPP1, SYTL2, TAC3, TACC3, TGFB3, THBS3, TNFAIP6, TPD52, TRAF2, VAT1, VDAC2, WEE1, XAB2, XPO4

Column: 12864_2015_1580_MOESM5_ESM.xlsx-YK63vsYK70-Symbol
Genes (78): ACTA1, ACTA2, ACTC1, ADAM19, AFDN, ARPC2, ARPP21, ART3, ATP5MC1, CACNG1, CCN2, CCT2, CD34, CDK2AP1, CMYA5, CNBP, COX6A1, CSNK2B, CST3, CTSK, DAD1, DBI, DLK1, EBP, EGR1, EPRS1, FASN, FOS, FTH1, GAPDH, GDF9, GDI2, GGTA1, GLRX3, GPX3, GRIFIN, HDAC3, HOPX, IGFALS, KLHDC3, KRT1, KRT4, LRP6, MDH1, MSTN, NDUFB9, NEURL1, PAIP1, PECAM1, PFDN6, PIGU, PSMA6, PWWP3B, RPL29, RPL32, RPN1, RPS10, RPSA, SDCBP, SF3B1, SGCA, SGCD, SLC25A6, SNRPC, SPARC, SPP1, SRF, THBS3, TNFAIP6, TNNC2, TNNI1, TPM2, TSR2, TXNIP, VDAC2, VLDLR, XAB2, ZC3H11A

Column: 12864_2015_1580_MOESM5_ESM.xlsx-YK70vsYK90-Symbol
Genes (63): ABCA8, ACTA2, ACTC1, APOD, ARPC1B, ART3, ASNS, ATP1B1, BHLHE41, CAPN6, CCL21, CEACAM16, CITED1, CLN3, COQ10A, COX6A1, EBP, ENPEP, ERH, FABP4, FCN2, FDPS, FOS, GOT2, GPD1, GPR37, HDAC3, JPT1, KPNA2, LDLR, LRRC42, MAP1B, MGP, MYBPH, MYH1, MYH2, NDUFB9, NNAT, NR1D2, PARK7, PDK4, PEG10, PIAS3, PLAU, POPDC2, PPP1R3C, PRR5, PTGS1, RPSA, S100A7, SCD, SDCBP, SLC15A2, SLC2A4, SNAP91, SPP1, SQLE, ST6GALNAC2, THBS3, TNFAIP6, TNNC1, TRA2B, TSR2

Column: 12864_2015_1580_MOESM5_ESM.xlsx-YK90vsYK105-Symbol
Genes (125): ACADM, ACADS, ACADSB, ACO2, ACTA1, ACTA2, ACTC1, AKR1B1, AKT1, ALDH6A1, ANXA2, APOD, APOE, AQP4, ARF4, ASNS, ATP1A1, ATP1B1, ATP2A1, ATP5F1B, ATP5MC1, ATP5MC3, ATP5PB, BCL6, BTC, C1QTNF3, C4A, CDO1, CEACAM16, CHD3, CKMT2, COL21A1, COL6A2, COMP, COQ10A, COX6A1, COX6B1, CRABP2, CST3, CXCL10, CYCS, DDO, DLK1, DNAJB1, DYNLL1, ESRRA, ETFA, FASN, FBN2, FMO1, FTH1, GOT1, GOT2, GPX3, HAPLN1, HIGD2A, HNRNPA1, IDH3A, IGFBP2, ITM2C, IVNS1ABP, KAZALD1, KPNA2, LMCD1, LMOD2, MAP1B, MB, MCM7, MDH1, MDH2, MDK, MEST, MMP14, MMP2, MRC2, MSTN, MYH1, MYH2, MYH6, NDUFS1, NDUFS2, NDUFS3, NNAT, OAS2, P3H3, PDHA1, PDK4, PEG10, PHYH, PLA2G7, PLIN4, PLIN5, POPDC2, PSEN2, PTGES2, RBP1, RPL29, RPL32, RPS10, S100A11, SDHA, SDHB, SF3B1, SFRP2, SFRP4, SGCA, SKP2, SLC25A3, SLC2A4, SLC38A3, SLC7A10, SLMAP, SOD2, SPARC, SPP1, STK26, STMN1, TCAP, THBS3, THY1, TNFAIP6, TNMD, USP18, VAT1, VCAN

Column: 12864_2015_1580_MOESM5_ESM.xlsx-YK105vsYK0-Symbol
Genes (284): ABCA8, ABCA9, ABCE1, ABLIM1, ABRA, ACSL1, ACTA1, ACTA2, ACTC1, ADD3, ADGRL2, ADIPOR2, AEBP1, AGA, AHSA1, AIMP2, ANGPTL4, ANK3, AQP9, ASNS, ATP1A1, ATP5MC1, ATP6V0D2, ATP9A, AZIN1, BAG3, BHLHE41, BNIP3L, BRD3, BTBD3, BTC, BTG1, BTG2, C1QTNF3, CA3, CAPN6, CCDC80, CCL2, CCL21, CCN1, CCT3, CD74, CD93, CDC25B, CDH5, CDHR4, CDKN1B, CDO1, CEACAM16, CENPF, CILP2, CKMT2, CLK1, CLSPN, CNKSR1, CNN1, CNNM3, COL14A1, COL15A1, COL1A1, COL1A2, COL21A1, COL5A2, COQ10A, COX6A1, CPE, CRYAB, CSRNP1, CXCL10, CXCL14, CXCL2, CYBRD1, CYCS, DCN, DDX21, DKC1, DLGAP5, DNAJA1, DNAJA4, DNAJB5, DTNBP1, DTX4, EFS, EGF, EIF4A3, EIF4E, EMG1, ENPEP, EPB41L2, EPHB3, FAP, FBN2, FBXL4, FBXO32, FGF21, FKBP4, FKBP9, FLNC, FLOT1, FN1, FOS, FOXP1, FSCN1, FST, FTH1, FTSJ3, GADD45G, GAPDH, GDI2, GLCE, GNL3, GOLIM4, GPATCH4, GPX3, GRN, HABP2, HBB, HECA, HMGB2, HNMT, HOXA5, HSP90AA1, HSPA9, HSPE1, HSPH1, IFRD2, IGFBP7, IGSF1, INPP4A, IPO7, IQSEC1, IRF2, ITIH4, KAZALD1, KHNYN, KIF11, KIF13B, KIF20A, KIF3A, KLF10, KLF15, LAMB1, LARS1, LDLR, LMCD1, LMNA, LPCAT3, LRIG1, LRRC42, LUM, MAGED1, MAMDC4, MATN2, MDK, MEA1, MGST1, MKI67, MMP2, MRM3, MSTN, MTHFR, MYBBP1A, MYBPH, MYC, MYLIP, MYOF, NAB1, NACC1, NDUFB9, NIP7, NKTR, NME1, NOL6, NOLC1, NOP56, NOP58, NPR2, NREP, NSUN2, NUCB1, NUDT14, NUFIP1, OAS2, P3H1, PA2G4, PAMR1, PARP1, PCBD1, PCK2, PDCD4, PDK4, PDLIM3, PDXK, PHLPP1, PIGC, PIP4P1, PLCD1, PLXND1, PMEPA1, POLR1C, POLR2H, POLR3D, POLR3E, PPAN, PPID, PREB, PRELID3B, PSMA5, PSMB3, PSMD1, PSMD14, PSMD2, QPCT, RAN, RANBP1, RANGAP1, RBM5, RCAN1, RCBTB2, RNF38, RPL23, RPL29, SAT1, SCYL1, SDC4, SELENBP1, SEPHS2, SERPINE1, SERPINF1, SFRP2, SFRP4, SGCE, SKP2, SLC25A25, SLC25A6, SLC38A4, SLC7A10, SLF1, SOD1, SOX7, SPARCL1, SRM, SSBP2, ST8SIA4, STIMATE, STMN1, STXBP3, SYTL2, TAGLN, TCP1, TEK, TFAM, TFRC, THBS1, THY1, TINAGL1, TM6SF1, TMED3, TMEFF2, TMEM59, TMSB10, TNFRSF12A, TNFSF10, TNMD, TOMM20, TPD52, TRAF2, TRMT6, TSPAN6, TUBA4A, TXNRD1, UBQLN1, UCP3, USP18, UTP3, VCAM1, VCAN, VDAC2, VPS72, VSIG10, WLS, XIRP1, XIRP2, YARS1

Column: 12864_2015_1580_MOESM5_ESM.xlsx-YK0vsYK1-Symbol
Genes (219): AATF, ABCE1, ACSL4, ACTA1, ADSS1, AMH, AMPD1, AP3S2, ARPC1B, ATP1A1, ATP6V0D2, AZIN1, BAG3, BRIX1, C1QTNF3, C4BPA, CA3, CABLES2, CACNA2D1, CAT, CCDC80, CCL2, CCN1, CCT3, CCT7, CD209, CD46, CDC25B, CEBPZ, CENPF, CFB, CIDEC, CKM, CLSPN, CMYA5, COL15A1, COMP, COPS3, CRABP2, CRYAB, CSRNP1, CTSL, CYRIB, DBI, DDX21, DKC1, DLGAP5, DLK1, DNAJA4, EAF1, EGF, EGR1, EIF4A3, EMG1, FBP2, FBXL4, FBXO40, FGL2, FLNC, FN1, FTSJ3, FUBP1, GADD45G, GCOM1, GMPR, GNL3, GPATCH4, GPD1, GPI, HABP2, HBB, HECA, HILPDA, HSP90AA1, HSPA9, HSPE1, HSPH1, HTRA3, ICMT, IFRD2, IL4R, ITIH4, KIF11, KIF20A, KLF10, LARS1, LDHA, LIPG, LMCD1, LMNA, LRRC42, LUM, MB, MBNL1, MDK, MGST1, MKI67, MRM3, MRPL17, MRPS10, MSTN, MTX1, MYBBP1A, MYBPH, MYC, MYH1, MYH4, MYH6, MYL1, MYL11, MYLK2, MYO18A, NABP1, NACC1, NCAPG, NCLN, NIP7, NLE1, NME1, NOC4L, NOL6, NOL9, NOLC1, NOP2, NOP56, NOP58, NREP, NTMT1, NUBP1, NUFIP1, NUP188, OBSL1, OLFM2, OXNAD1, PA2G4, PARK7, PBK, PDXK, PEG10, PES1, PFKM, PGK1, PGM1, PIP4P1, PKM, PLAGL1, PLCD4, PMEPA1, PNMT, POLR1C, POLR2H, POLR3D, POLR3E, PPAN, PSMA5, PSMB3, PSMD14, PSMD2, PUS1, PYGM, RAE1, RANBP1, RASGRP1, RBM19, RBM8A, RBSN, RCAN1, RPL23, RPL7L1, SDAD1, SDC4, SEPHS2, SERPINE1, SERPINF1, SF3A3, SKP2, SLC25A6, SLC38A5, SLC7A1, SPAG5, SPSB2, SPTB, SREBF1, SRM, STC2, STIMATE, STMN1, SUPV3L1, TAGLN, TCAP, TCF19, TCP1, TFAM, THBS1, THUMPD1, THY1, TINAGL1, TMSB10, TNFAIP1, TNFRSF12A, TOMM20, TRMT2A, TRMT6, TUBA4A, TUBGCP3, TXN2, UBQLN1, USPL1, UTP18, UTP3, VARS1, VPS72, WDR75, WFDC1, XIRP1, XPO4, XRN2, YARS1, ZBTB1

Column: 12864_2015_1580_MOESM5_ESM.xlsx-YK1vsYK3-Symbol
Genes (20): ABRA, ACTA1, ACTA2, ACTC1, AKR1B1, ASNS, COX6A1, CXCL10, FASN, FTH1, GBP1, GPX1, GPX3, HSPA1A, MSS51, MYH4, RPL29, SGCD, SLC25A6, SOD1

Column: 12864_2015_1580_MOESM5_ESM.xlsx-YK3vsYK5-Symbol
Genes (34): ACO2, ACTA1, ACTA2, ACTC1, APOD, ARG2, ARRDC2, ARRDC3, ART3, ATP5MC1, C4A, CILP2, CNBP, CXCL2, EGR1, FASN, FGF21, FTH1, GADD45G, GLUL, GPX3, HSPA1A, LIPE, MACROH2A1, MYH6, PCK2, PDK4, RPL29, SGCD, SLC25A6, TNMD, TRAM1, TXNIP, WBP11
